Paper: PMC3997969
Gene lists read by software from the paper's tables and supplementary files (Rummagene). Names were converted to human gene symbols, whatever the organism studied; row order is not kept.

Column: 1471-2164-15-223-S2.xls-recently_identified_cancer-gene-Gene_Symbol
Caption: on breast cancer published during the period we defined as recent (from January 1, **2**)  Additional file 2Recently identified cancer genes  Click here for file
Genes (204): ACACA, ACKR3, ADIPOQ, AGTR2, AKAP12, AKT1, ALCAM, ALKBH3, ALOX12, AMBP, ANGPT2, ANGPTL4, ANKRD11, ANTXR1, ANXA2, APOBEC2, APOBEC3G, AREG, ARHGAP1, ARHGDIB, ARMCX1, ARRB2, ASAH1, ASCL2, ATP8A2, AURKB, B2M, BAK1, BCL2, BIRC5, BNIP3, BRD2, CASP2, CASP9, CCL2, CCL3, CCL5, CCND2, CD59, CD82, CDCP1, CDH1, CLDN2, CLEC4G, CNTN2, COL18A1, CRYZ, CTSS, CUL4A, CXCL12, CXCR2, CXCR3, CXCR4, CYP24A1, DCN, DICER1, DKK1, EGF, EPAS1, EPHB4, EPHX1, ERP29, EZR, F2, F7, FAS, FASN, FGFR1, FGFR2, FOXA1, FOXC1, FOXC2, FOXE1, FXYD5, GABRA1, GALNT13, GAPDH, GLI3, GRK5, GSDME, GSK3B, HDAC2, HMGA1, HOXB3, HOXB9, HSD11B1, HSPB1, ICAM1, IFITM1, IGF1, IGF2, IL11RA, IL13RA2, IL15, IL21, IL4, IL4R, INPP4A, INPP4B, IRF6, KDR, KITLG, KLK14, KRT20, L1CAM, LAMA2, LAMTOR5, LEP, LGALS1, LIPC, LOX, LY96, MAGI1, MAPK1, MBL2, MED28, MMP1, MMP10, MRPL36, MTOR, MYB, MYC, NAMPT, NDRG2, NFE2L2, NHERF1, NID2, NKX3-1, NODAL, NOTCH1, NT5E, NTS, PAG1, PAK1, PALB2, PGD, PIK3CA, PIK3CB, PPARG, PRAM1, PRMT5, PRMT6, PROM1, PROX1, PTPN9, PTTG1, PXN, RAB25, RAB3B, RAC1, RASD2, RASSF2, RDH11, RECK, REST, RGS5, RHOA, ROS1, RPL32, RUNX2, S100A9, SCARA5, SCRIB, SEMA4D, SERBP1, SIAH2, SLC8A1, SMAD7, SOD3, SOX2, SPDEF, SPP1, SRD5A1, SREBF1, SRI, STAB2, STAT3, STC1, SULF2, TGFBI, THAP11, THBS1, THEM4, THSD1, TLR4, TMPRSS2, TNFRSF9, TNFSF10, TNFSF13, TRIM24, TRPV1, TXNRD1, TXNRD2, TXNRD3, UBE2C, UCHL1, UHRF1, VCAM1, WNT5A, WWTR1, XRCC2, YY1, ZEB1, ZNF143

Column: 1471-2164-15-223-S1.xls-known_cancer_genes-Gene_Symbol
Caption: used text mining tools to identify cancer-associated genes. We evaluated 3 text mining tools: (**1**)  Additional file 1Known cancer genes  Click here for file
Genes (299): ABCG2, ACP3, ACSL4, ADAMTS2, ADH1B, ADH5, AKR1C1, AKR1C2, ALDH3A1, ALOX12, ALOX15B, AMACR, ANP32D, APC, AR, AREG, ASCL1, ATM, BARD1, BAX, BCAR1, BCCIP, BCL2, BCL2L1, BCL6, BIRC2, BIRC3, BIRC5, BMP2, BMP5, BPIFA1, BRCA1, BRCA2, CACNA1G, CADM1, CARM1, CASP8, CAV1, CCN1, CCN4, CCN5, CCN6, CCND1, CCND2, CD44, CD82, CDH1, CDH13, CDKN1A, CDKN1B, CDKN2A, CDKN2B, CDX2, CEACAM5, CHEK2, CHGA, COMT, COX17, CSF2, CTAG2, CTNNB1, CTSB, CXCL12, CXCL8, CXCR4, CYP19A1, CYP1A1, CYP1B1, CYP2A13, CYP2E1, CYP3A4, CYSLTR1, DLC1, DPP4, DPYD, DUSP3, E2F1, EBAG9, EGFR, ELAC2, ELAVL4, ELF3, ENG, ERBB2, ERBB3, ERCC2, ESR1, ESR2, ETS1, EZH2, F2R, F3, FAS, FASN, FBLN1, FEN1, FGF2, FGF8, FHIT, FLT4, FOLH1, FZD10, GADD45GIP1, GDF15, GJA1, GPA33, GPER1, GRP, GRPR, GSK3B, GSTM1, GSTP1, GSTT1, HAS3, HES6, HGF, HIF1A, HIP1, HMGCR, HOXC8, HPRT1, ID1, IGF1, IGF1R, IGF2R, IGFBP3, IGFBP7, IHH, IL10, IL15, IL18, IL1A, IL1B, IL6, ING1, IRS1, IRS2, ITGA9, ITGAV, ITGB3, JUN, JUND, JUP, KIT, KLF4, KLK10, KLK11, KLK14, KLK2, KLK3, KLK4, KRAS, KRT8, LACRT, LEP, LGALS3, LGALS3BP, LPAR1, MAGEC2, MAP2K5, MAPK1, MAPK3, MAPK8, MDK, MDM2, MEST, MET, METAP2, MGMT, MLH1, MMP2, MMP9, MPO, MSH2, MSH6, MSR1, MTA1, MTHFR, MUC1, MVP, MYC, MYO18B, NAT2, NBN, NCOA3, NCOR2, NDRG1, NEU3, NFKB1, NKD1, NKX2-1, NKX3-1, NME1, NOS3, NQO1, NRAS, NRG1, NRP1, OGG1, OR51E2, PBOV1, PCGF2, PDGFRA, PGR, PIK3CG, PIM1, PLAU, PLAUR, PMEPA1, PMS2, POLD1, POSTN, PPARA, PPARG, PRKCA, PRKCD, PRKCE, PRKCI, PRL, PSCA, PSMB10, PSMB8, PSMB9, PSME1, PSME2, PTEN, PTGER4, PTGS2, PTHLH, PTK2, PTK6, PTPRG, PXDN, RAC1, RALBP1, RARB, RASSF1, RBL2, RBM6, RCBTB2, REPS2, RHOA, RNASEL, RNF14, RPS19, RXRA, SDC1, SEMA3B, SERPINB5, SFTPB, SFTPD, SHBG, SIM2, SKP2, SLC2A1, SLC2A5, SLC30A4, SLC5A8, SLPI, SMAD4, SMARCA4, SNCG, SOCS3, SPP1, SRC, SRD5A1, SRD5A2, SRPX, SSTR2, STAT3, STEAP1, SYK, TERT, TFF1, TGFA, TGFB1, TGFBI, TGFBR2, THPO, TIMP1, TNFSF10, TOP1, TOP2A, TP53, TRAF1, TRPS1, TSG101, TSPYL2, TUBB2A, TXN, TYMS, UBA7, VDR, VEGFA, VEGFC, WFDC5, WT1, XIAP, XRCC1
